Paper: PMC4979964
Gene lists read by software from the paper's tables and supplementary files (Rummagene). Names were converted to human gene symbols, whatever the organism studied; row order is not kept.

Column: pone.0160751.s003.docx-0-Unnamed_0
Caption: Among the characterized genes, 118 genes were up-regulated and 77 down-regulated in the liver (**S3 Table**)  Profiles of DEGs identified by RNA-Seq analysis in response to butyrate glycerides treatment in the liver of broilers.(DOCX)  Click here for additional data file
Genes (157): ACACB, ACTG2, ANG, APOA5, ARFGEF3, ASPM, ATP6V0D2, ATRNL1, AURKA, BAIAP2L2, BDKRB1, BDKRB2, BORA, BRCA1, BST1, BUB1B, CALB1, CAMP, CAPS2, CCNA2, CCNB2, CCNB3, CD55, CDC45, CDCA3, CDHR5, CDK1, CDKN3, CENPF, CENPH, CENPI, CENPK, CENPW, CHAC1, CKAP2, CKMT1A, CKS1B, COL8A2, CORO2B, CP, CPQ, CRAT, CRMP1, CRYBA2, CSF3R, CTBS, CTSG, CYP1A1, CYP2C9, CYP8B1, DHRS13, DIO2, DLGAP5, DPEP1, DPP4, ECT2, EGR1, EMB, ENPP7, ERCC6L, FABP2, FCGBP, FOXG1, FOXM1, GAS2, GDAP1, GIMAP5, GPX3, GRPR, GUCY2C, HERPUD1, HMGB2, HMGCL, HMMR, HOGA1, HS3ST3A1, HTATIP2, IL22RA2, JCHAIN, KCNMB1, KIF11, KIF15, KIF20A, KIF23, KIF2C, KIF4A, KNTC1, KPNA2, LCN8, LECT2, LGALS1, LGALS4, LPL, LYZ, MANSC1, MAP3K7CL, MEP1A, MKI67, MMP1, MPO, MR1, MSLN, MUC2, NCAPG, NCAPH, NDC80, NEBL, NEK10, NEK2, NME4, NUSAP1, OLFM4, OTOP1, OVCH2, PACSIN1, PAFAH2, PBK, PCSK9, PDE11A, PLCD4, PLK1, PPP3CA, PRC1, PRR13, PTTG1, RAB23, RBP2, RIMBP2, RSAD2, RUMY1, S100A9, SELP, SERPINB10, SI, SLC16A5, SLC19A1, SLC23A1, SLC25A47, SMC2, SMC4, SMYD1, SPAG4, SPINK2, SPIRE2, SRGAP3, SSTR1, STMN1, SUSD3, TECTA, TGM3, THY1, TK1, TLR6, TNIK, TOP2A, TPX2, UNC13D

Column: pone.0160751.s004.docx-0-Unnamed_0
Caption: (S3 Table), and 25 genes were up-regulated and 54 down-regulated in the jejunum, respectively (**S4 Table**)  Profiles of DEGs identified by RNA-Seq analysis in response to butyrate glycerides treatment in the jejunum of broilers.(DOCX)  Click here for additional data file
Genes (53): A2M, ACTN2, ADH1C, ANK1, ASPA, CA6, CA7, CASR, CLCN1, CMPK2, CTSG, CYP2C9, FABP4, FOXG1, G0S2, GAL3ST2, HBE1, HBG2, HBM, HSD3B7, IFIT5, KIFC1, LPL, LY6E, LYG2, MMP1, MR1, MYH6, MYH8, MYL1, NECAB1, NR1D2, OASL, PATL2, PLIN1, RAG2, REG4, RSAD2, SH3TC2, SLBP, SLC16A4, SLC2A5, SLC5A12, SLC5A8, SLITRK3, THRSP, TMPRSS15, TNNI2, TNNT3, TTC38, USP18, WIF1, ZNF692
